Paper: PMC11529319
Source: Rummagene, which extracts columns of genes from supplementary tables. Genes are given as human symbols even where the study used another organism, and not in the table's order.

Column: 13293_2024_666_MOESM8_ESM.xlsx-Supplementary_table_7-Gene_Module
Genes (5): PCDHGB7, FAT1, ME3, ME1, ME2
